Paper: PMC11135568
Gene lists read by software from the paper's tables and supplementary files (Rummagene). Names were converted to human gene symbols, whatever the organism studied; row order is not kept.

Column: ijgm-17-2417.nxml-Table_2-Genes
Genes (17): BCL2L2 C7 CCL14 CFD CHRDL1 CHRM2 COL11A1 FABP4 GJB2 HBB IFI30 KCNB1 KLF2 MUC6 OGN PLCXD3 PLIN4

Column: ijgm-17-2417.nxml-Table_2-lncRNAs
Genes (15): CD276 CDK5RAP3 CDKN2B COPG1 DERL3 DNAH1 EEF1G HLA-A KCNH2 KRT8 MRTFB MXRA8 OAZ1 RPS7 SF1

Column: ijgm-17-2417.nxml-Table_3-Genes
Genes (18): ABCC2 AKR1B10 AKR7A3 AMBP ANO3 C11orf96 CA9 CYP4F3 FGF19 GSTA1 HLA-DRB5 LGALS2 SELE SLC28A2 SLC9A3 SMIM24 TNFRSF11B VTN

Column: ijgm-17-2417.nxml-Table_3-lncRNAs
Genes (15): CDK5RAP3 CLU COPG1 CWC15 DNAH1 FOSB HLA-DQA1 IPO4 KMT5A KRT17 OAZ1 PAH RPLP0 TGFBI TMEM86B

Column: ijgm-17-2417.nxml-Table_4-Genes
Genes (16): ABCC2 AKR1B10 ALDOB B3GALT2 COL11A1 GC GSTA1 HLA-DRB5 LGALS2 MUCL3 OLFM4 PAH PPP1R1B SLC3A1 TM4SF4 UNC80
